Gene lists read by software from the paper's tables and supplementary files (Rummagene). Names were converted to human gene symbols, whatever the organism studied; row order is not kept.

Genes (20): REV3L, GCKR, MMS22L, HGFAC, GRK4, ACTR1B, SLC39A8, PRRC2B, BDNF, SERPINA1, ADAM15, QSER1, ZNF789, CHRNA5, RPS6KA4, ENTPD6, BRWD1, FAM163A, ADH1B, RHOT2
Column: nihms-1511852.nxml--Gene
Caption: To prioritize genes for functional experimentation, we tabulated conditionally independent genome-wide significant nonsynonymous variants (**Table 1**)  Nonsynonymous sentinel variants.The sentinel variant in approximately 4% of loci was nonsynonymous. Shown here are all nonsynonymous sentinel variants, and all nonsynonymous variants in near-perfect LD with a sentinel variant. If the listed gene was also associated (through single variant or gene-based test) with another phenotype, that phenotype is listed in parentheses. Several genes have been implicated in previous studies of substance use/addiction, including CHRNA5, BDNF, GCKR, and ADH1BCHRNA5HIST1H2BEGRK4REV3LBDNFRHOT2ZNF789BRWD1ENTPD6RPS6KA4FAM163APRRC2BADAM15MMS22LQSER1ADH1BGCKRSLC39A8SERPINA1ACTR1BTNFSF12–13HGFAC

Genes (1040): MEI1, CYP1A1, ZBTB7A, RFC1, ITIH1, MVK, IMPDH2, MORF4L1, ZNF821, SLC25A28, PCGF6, MAP2K2, DPP4, NTN5, RARB, RCE1, LMTK2, TCAP, CYP2A7, SMIM15, CNTROB, SNRPA, CD19, HYKK, DRC3, METRN, H2BC13, ZIC1, PIK3IP1, ATP2A1, MAPKAP1, P4HTM, RPL23A, RPL27A, SLC25A20, PSMD11, UBA7, WFIKKN1, ZMYM1, MUSTN1, LRFN4, SLTM, KCNAB3, EFNB3, SLC5A6, CHRNB3, RHOT2, USP28, UCN2, PLA2G3, NCKAP5L, H2BC11, SLC68A1, RABEPK, ANKRD13B, TOX, MRPL33, CCND3, SOX2, CENPV, ZKSCAN8, DRG1, LIAS, BTN2A1, C17orf75, MDK, DAB1, TUFM, CDH8, PPP1R14B, AGBL4, PAGR1, TMBIM6, FBXO9, LAMA2, FAM180B, MAD1L1, SLC14A2, SLC16A10, SCAI, PSMD2, FAM186B, BBC3, SLC22A11, WWP2, ARHGAP1, INSYN1, REV3L, TMED6, ZBTB37, CPSF4, GALR3, SPATA33, ATG13, OR2B2, CPS1, NEK8, AP1G1, CACNA1D, AFG1L, SULT1A2, NUMBL, ASB18, EIF3C, APOBR, CATSPERZ, KDM6B, H2BC12, HHLA2, MED8, ISL2, SDK1, GUCA1C, DBP, ZKSCAN5, LRRC25, WDR19, FIMP1, PHC2, PSMA3, QRICH1, CYP11A1, LAMB2, ACTR1A, MAPRE1, CCDC78, ADAR, TM6SF1, ULK3, SULT1A4, SRR, PGAP3, WDR90, FTCDNL1, OVCA2, HDGFL3, SLC4A1AP, ZNF655, JCAD, UQCC3, TRAF3IP2, MED1, ERP29, ELOVL7, FBXL15, GBX2, TULP2, BCAT2, ISL1, AGBL2, WDR24, ATP1B2, STIMATE, AMBRA1, SEMA3B, RHOA, TTC29, IL27, PPP4C, ZNF513, HPR, HABP2, PHLPP2, BTBD3, H2BC17, C8orf74, SLC30A6, DNMT3B, PSD, FMNL3, NKAPL, TTC12, CAMKV, SHKBP1, HECTD4, EFNA5, WDCP, PIK3R3, ZFHX3, CSPG5, HYI, SPPL2C, TMEM200C, CCDC33, TBX6, MLEC, DHX30, RPL6, GDPD3, FRS3, PPP1R3B, HYAL3, KLHDC8B, SOX5, DBH, CACYBP, POM121L2, RBFOX1, KBTBD4, PCDH9, LRRC37A, HPS6, RANBP17, EIF3L, ARHGAP27, CPSF6, PLEKHA4, ASCC3, MST1, FBXL17, COG8, AP1S1, CMTR1, AMN, ZBTB46, H3C11, SREBF2, NUP160, FOXP1, POU2F2, NQO1, ARHGAP15, ASXL1, ADAMTSL2, SLC5A11, PDE1C, PDAP1, ALMS1, PLCH2, GPN1, ZBED8L, NLRC4, DLX6, ZNF165, CDK10, PATZ1, ZC3H4, PPP1R15A, ACVR2B, DNAJC1, CSDC2, GSK3A, ELOVL3, HP, TERF2, NR2F2, FUT2, CREB3L1, ITIH4, TRPT1, ANKRD54, TOB2, NOL4, INA, STIP1, NBN, CCDC9, PPRC1, PCDH7, ATAD2B, VPS37D, TIE1, MAGI2, CYP2B6, NAA38, MEF2C, FHIT, AUTS2, PIP4P2, INKA1, SETBP1, SMYD2, DOC2A, NFKB2, RSRC1, OR2AE1, DNAJC5G, TCTA, CYB5D1, RECQL4, ADORA2A, GGACT, PRDX5, USP3, NCAM1, BIRC6, SLC41A1, GPR137, H2BC15, HTT, TRAF3, NR5A1, H1-0, DYNC1I2, MCTP1, CILK1, ZDHHC22, CPNE6, ZRANB2, TMEM212, PRSS16, TMEM18, MIEN1, TOP6BL, APEH, SEZ6L2, TMEM33, TRAFD1, RASIP1, CNNM2, TLCD3B, SIX3, ZC3H7B, DGKZ, SCN5A, MIA, MYL2, COQ8B, GAPVD1, CYP17A1, RAI1, TBL2, CCDC167, STIMATE-MUSTN1, RBM6, ANTKMT, SIM1, CAMTA1, VGF, HOXB6, AMMECR1L, NOB1, SEMA3F, SGF29, ENO4, EGLN2, AFF3, PCCA, DARS2, TCF4, OR2B6, MORC1, MAPT, POFUT1, ERCC8, CPNE8, PRICKLE4, ST8SIA3, HAGHL, NUCB1, BSN, LRRC37A2, XKR6, PRKAR2A, ATP5MF, EXOG, COG5, MST1R, RBM5, CAPN15, CDK5R1, RHBDL3, METTL26, ZNF574, SLC39A13, DNAAF11, SFMBT1, MTX3, C20orf203, VAX1, SNX17, OMG, PLAGL2, RAB11FIP4, ZIC5, PRPF40B, TCF23, MYT1L, ARFGAP1, BAIAP2L1, PTK2, FOXO3, FERMT3, SFXN2, H2AC14, TRIB1, UBE2Q1, SPATS2, NRXN3, DHODH, FAM222B, GRM8, DECR1, NKAIN2, SUPT7L, CDC20, SUFU, DALRD3, RP1L1, PITX3, TMEM219, SBK1, CHRNA3, TOP2B, SH2B1, VSX1, CGGBP1, VPS9D1, SHTN1, HS6ST3, PHF20L1, GPR52, CHRNA2, TRMT10A, IQCH, OTX1, STMN3, PLXNA4, NPRL2, RABEP2, SMIM14, CUL3, ARID5B, VEGFB, POP5, ZNF526, ZBTB16, C11orf86, INO80E, ETFA, HMGN1, ARPC1B, MOGAT3, RUNX1T1, UNC119B, ZNF408, CRABP1, WBP1L, AGBL1, PXDNL, MON1A, KLC1, TNNI3K, PGPEP1, DLX5, HMGN4, MICALL1, INTS5, HIC1, NFE2L2, KCTD13, FGF21, SLC16A8, CARF, NPAS1, GRB7, C1QTNF7, UCN, CA10, DNAJC22, TMEM160, SPATA31H1, SRPK2, ZKSCAN4, ADH1C, CD68, SHOX2, KLB, WDR12, SPTBN4, HACE1, NOLC1, BNC1, BYSL, GNAT1, PSMC3, TOMM6, OLFM1, A3GALT2, ADH1B, CAD, TMPRSS5, CHTF8, UBE2E3, MDH1, CELF2, LDB1, ZCCHC14, SLC33A2, PINX1, SLC4A10, PKHD1, HYAL1, KCNG2, RNF123, KLHL27, SOX15, TANK, SLC39A8, FNBP4, H4C13, LRRC4C, ARID4A, MSANTD1, CC2D2A, ENTPD7, ABT1, MRPS14, TXNL4B, BABAM2, PFKFB4, DHRS13, LMO4, CACNA2D2, PFN2, UBXN1, KIF3B, PMM1, POLR2F, PPP1R1B, MMS22L, NRXN2, SLC75A1, ATP5MF-PTCD1, MPDU1, BTBD1, HSD17B14, REST, TP53, GPR139, PRR30, ZNF423, PTPRF, AHCYL1, ARPC1A, RGS12, DHX38, WRAP53, CRHR1, SLC30A9, SSBP4, CHMP1A, TYW5, ARL17A, SLC2A4RG, H2AC15, CASP7, LTAP1, ROBO2, HARBI1, SEPHS2, GET1, ZNF322, YPEL3, RPTOR, THBS4, PPP6C, MMAB, QKI, PHF5A, ZKSCAN3, TNRC6B, LCA5L, ZSCAN9, CCDC88B, RFT1, MLXIPL, GRIK5, CTNNA2, MTFR1, SARDH, ITIH3, RNF185, GPT, MAST2, ZSCAN26, ADGRB3, C2orf69, BTN1A1, GRK4, SLC45A1, HSPA5, RERE, CLDN25, C5AR1, AMT, NOL4L, KIAA1328, USP49, NDUFAF2, SYT12, TRAPPC1, CPNE7, CALB1, HYAL2, FNDC4, CSKMT, CDK12, POLR3H, GRID2, NUCKS1, TET3, GCAT, ASPHD1, SREBF1, ATXN1L, RPS6KA4, RASGRF1, PIAS4, MCHR2, CTTNBP2, NEGR1, CBX5, NAA25, FBXL22, SLC10A7, NEUROD2, GDF15, RPS6KA5, CHRM4, TRPC4, ELOVL1, CORO6, CYP2A6, TRIM8, FAM163B, THAP1, RBKS, GCKR, TNRC6A, WDPCP, TRAF4, MAML3, RAPSN, NDUFAF3, TRIOBP, H2AC16, KLF7, ELAVL4, CUEDC2, HOMER2, NRBP1, EXOC4, BARHL2, SLC4A8, SLX1A, MCRIP2, CA11, PRR35, LIME1, YIPF4, H4C11, SLC22A12, ZSCAN16, FBXO31, COMMD7, PGC, ST3GAL3, SEZ6, CLEC18C, ZNF394, WDR6, CCDC71, CPEB3, PGBD1, CYP1A2, NFATC2IP, EIF4G1, GTF3C2, WASF3, IZUMO1, CLCN2, POU6F2, RABGAP1L, IHO1, TAOK2, CHRNB4, HSPA12A, ADH7, EVI2B, RAB34, RHBDL1, DAG1, LRPPRC, BEND4, CFAP141, SLC24A2, ADARB1, KCNJ3, ISYNA1, MPV17, CNTN4, KCNJ6, FAT3, MARVELD3, ERBB2, COL20A1, ADGRB2, BHLHA15, ADGRD2, BLID, SLC30A3, RGPD8, AMIGO3, GSTA4, ARMC1, TLCD1, CPLX3, ZSCAN31, ZNF768, KDM4A, LSMEM2, POLR1B, PKD1L3, ELL, FEZF1, IFRD2, PNMT, KIF2B, ACTMAP, MED20, INPP4B, CIPC, ZFYVE21, UBAP2L, NDUFS3, HGFAC, GNAI2, VRK2, LMAN1L, PLCL2, ARIH2, IFT172, EIF2B4, NAT16, ZIC4, NYAP2, ITPKC, CYP3A43, MSRA, EIF4ENIF1, ITGAL, STARD3, KRTCAP3, TECPR1, KDM4B, SMARCC1, ZW10, RBX1, CHD3, HTR1F, STK33, CLU, CPEB4, SNRK, STH, TRIM35, CYB561D2, H1-5, PPP1R16A, HAX1, NTM, LARGE2, ATRAID, C3orf62, LIN7C, PRICKLE2, ALPK1, TNFRSF6B, H2AC17, FUT1, HOXB8, ZNF207, LAT, TPRKB, ELAVL2, NDFIP2, GALNTL6, CPNE4, FAM131A, SPNS1, MED27, BTRC, RAB29, C10orf95, EYS, BAD, CLN3, KCNK4, C22orf42, ZMYM6, TLR4, SEMA6D, KIFC2, BCL11B, VPS4A, FKBP2, ZGPAT, NIP7, ARFRP1, BRI3, RAB40C, CIAO3, XRCC6, TRMT112, NRAP, MVP, AAGAB, MPL, SCHIP1, TOM1L2, MAMSTR, ZNF789, NOA1, NSF, LRRN4CL, STMN4, IP6K1, POLR2H, ELP6, NECAB1, DPH1, TMEM242, KCND2, SPATA2L, ASPG, TSPAN1, MYO15A, NUPR1, CDH22, DNAH2, MFSD2B, ZNF804B, IMMP2L, PDE4B, LIMK2, KCNH3, C8orf82, ADAMTS7, KANSL1, CDHR4, FTO, SORL1, SOX10, EPHA7, DCC, ANKK1, H4C9, RANGAP1, NF1, FLOT2, INPP5J, KLHL29, BTN3A1, IREB2, IQCJ-SCHIP1, CDC42BPB, PPM1G, BTN3A2, DPEP1, FPGT-TNNI3K, MAP4, LRRC24, CABP1, OPCML, H2AC12, C1QTNF4, PPP1R13B, DUSP11, EPHX2, C15orf40, FBXL16, HNRNPA1, SHBG, FBXL20, PHF12, LINGO1, DEDD2, H2BC14, SORCS3, BTN2A2, SMAD3, OSGIN2, ZNF512, AS3MT, PLEKHM1, LRRC14, H4C12, SNTB2, NBEAL1, SLC38A3, IRF2BPL, ZIC2, CHRNA6, CCDC121, MADD, PICK1, TRAIP, CBX8, STAC2, ADH1A, LTBP4, RASSF1, BUD31, ACTR10, MYBPC3, NT5C2, CLYBL, AGAP1, ZSCAN23, IP6K2, USP19, RAMAC, PC, HELZ2, GABRB2, TMEM88, TMEM115, PLCB3, MLLT10, NOP14, PTK2B, ADD1, ELMO1, TUSC2, CELSR3, C22orf23, MAP1LC3B, BRWD1, THSD7B, GPX1, CTDP1, LY6H, GMEB2, NFAT5, SLC25A12, SZT2, WNT3, MAPK3, XRCC3, CADM2, FOXH1, SOX7, NICN1, ARHGAP39, PTPRD, POLR2D, TOMM20L, ACSS3, BTAF1, USP4, JADE2, ATXN2L, HOXB7, STUB1, H2AC11, TSR1, MTTP, MCRS1, ESRRA, WDR1, SOX6, SULT1A1, TMEM71, MINDY2, ST6GALNAC3, ARL3, SCARA3, BDNF, NCKIPSD, SKIDA1, ZSCAN12, ERAL1, KCNQ2, CNTNAP4, ERICH3, PSMG1, TSPAN5, PLD1, PIGQ, ZMYND10, PSMA4, WHAMM, SPI1, TEX47, TRIM54, SPHK2, CHRNA4, PROCA1, ALDOA, SLC60A2, FZD7, CDIPT, PMFBP1, CHRNA5, CELF1, PTPN11, ZNF280D, H3C12, NR6A1, DOCK4, UBXN2A, UGDH, GBF1, HTR3B, DRD2, EHBP1, EVI2A, ESRRG, TRIM66, TEF, ICA1L, TM9SF4, SFPQ, TMEM161B, DNAJC4, UTP4, CORO1A, CHRNB2, GMPPB, INAFM1, SNU13, TENM2, TTL, ARFGAP2, NUDT22, MTCH2, CCDC134, ELFN1, DESI1, C4orf17, HIRIP3, H3C10, SUPT6H, RPL9, DIAPH3, RPL18, CSK, JMJD8, ACO2
Column: NIHMS1511852-supplement-2.xlsx-S_Table_20_PASCAL_Gene_Test-Unnamed_6
Caption: analysis overview is provided in Supplementary Figure 1; all independent associated variants are in **Supplementary Tables 1–5**

Genes (12): KLB, NOL4L, CYP2A6, GCKR, CHRNA4, AUTS2, DNAH8, PDE1C, ADH1B, BDNF, PLPPR5, NCAM1
Column: NIHMS1511852-supplement-2.xlsx-S_Table_22_Known_Loci-Unnamed_1
Caption: analysis overview is provided in Supplementary Figure 1; all independent associated variants are in **Supplementary Tables 1–5**

Genes (1661): SARDH, CHRNA5, ZMYM1, MARCHF5, TOP6BL, C8orf74, KIF20A, MRPL9, HIC1, FAM163B, LY6H, EHBP1, CARF, NSUN3, CABP1, BTRC, NUCB1, PSMC3, TRAFD1, RABGAP1L, MAMSTR, SLC1A5, ASPG, TRIM8, C1QTNF4, PXDNL, CCDC17, CALB2, SGCD, OR10AD1, GIPC2, AGBL4, UHRF1, NPM3, HEATR3, RNF19B, MED20, JAZF1, RBM43, AKIRIN2, DNAJC1, SPHK2, PCDH15, ZKSCAN3, BICRAL, PTPN11, PTPRF, SAR1B, THPO, SERPINC1, SNU13, RAPSN, KLB, H1-4, MMAB, LMO1, PCDH7, C8orf82, ARHGAP1, TPM3, TYW5, PHF5A, LTBP4, MKNK1, ST3GAL3, MYBPC3, DPYSL2, RPL41, NAA60, PRR35, NEGR1, EYS, MTFR1, ARPC5L, WNT3, H2BC17, ACTMAP, XDH, MYADML2, ASXL1, RAB2B, SLC66A2, LEMD2, C3orf38, COX5B, RASSF1, NHSL3, C6orf120, FXR2, HOXB3, SNRK, PTK2, PCBP2, TNRC6B, JADE2, S100PBP, PHACTR4, ARPC1B, BCKDK, CPNE7, SCHIP1, GBF1, CYP11A1, PHC2, ELK4, WDR24, ZNRD2, GABRB1, LRRC25, MCHR2, TPH1, SLC4A8, BRD8, KIF2B, GGACT, CHMP1A, AQP4, RANBP17, PTPRD, FGF8, XKR6, HAT1, ATAD2B, NDUFAF2, TRAF3, EGLN2, NAT16, GUCY2D, CNBD1, PPP1R16A, LONRF2, COQ8B, CHRM4, PSMA3, ADARB1, KCNJ6, RHOT2, INO80E, AK5, KCNK7, REV3L, SPEM1, SMYD2, SLC16A10, DOC2A, GID4, PHKB, CD276, CHD3, TAOK2, EPHB1, KIF26A, RPL23A, RANGAP1, FKRP, ZFTRAF1, DEF8, LRRC14, VPS37D, SPC25, MDH1, C11orf86, MLXIPL, PDAP1, SPATS2, TRMT112, UNC119B, DNAJC4, POLR2B, NPAS1, CDH1, PGBDF, SORCS3, CADM2, H4C13, JMJD8, ANKS1B, ST6GALNAC3, ATP2A1, ADGRB1, PRSS16, FNBP4, FBXL17, NYAP2, FBXL16, NOP14, MADD, EHBP1L1, HELZ2, ARFRP1, CTDP1, GPR52, SFMBT1, GCKR, CTTNBP2, SOX10, ZNF804B, SAAL1, PHOSPHO1, ITCH, ACTR1A, STX4, ZC3H6, KPNA7, ALX3, BMPR2, PCCA, TPRKB, BNC1, HHLA2, UQCC2, CBX8, CCDC148, LRRTM4, CAMTA1, RASGRF2, STK32B, TTC9C, SUOX, SDF2, G6PC2, EIF3L, GAPVD1, TBX6, IL36B, CSKMT, PSMD11, AP2B1, SOX6, SNX17, DBH, BTBD1, TMEM161B, USP3, SNTG1, STIMATE, POLR3H, FEZF1, MAN1A2, BLK, IFRD2, KRTCAP3, RPL19, ATXN2L, TOB2, DCC, ZKSCAN8, PHACTR1, OLA1, SLC39A13, MAP4, NASP, H3C8, CIPC, GTF2H1, RPL9, TTC12, PGPEP1, DGKZ, NRXN3, CNTNAP4, CTNNA2, COMMD7, MICALL1, TIMM9, SKIC8, NUP210L, CDC20, TGFBRAP1, LRRC24, ARMH3, ALMS1, WASF3, OSGIN2, VPS4A, SOX2, HAGHL, ACTN2, TLCD1, IGF1R, MRPS14, NRXN2, WHAMM, DALRD3, DCAF5, PTCRA, RPS15A, ARFGAP1, TM6SF1, GALNT16, HPS6, TET3, MDGA1, TMEM151A, SLC33A2, TECPR1, NUCKS1, FGFR1, UGDH, FPGT-TNNI3K, WRAP53, NCKIPSD, NOLC1, POLR2H, ZBTB46, NAT8, ANKRD54, RHOD, LAMB2, PFKFB4, ADAR, USP19, RAMAC, RBKS, PRR30, ARL6IP1, EP300, ZNF23, AUTS2, TDRD10, TCF4, DRG2, BRI3, NF1, PEX16, CHRNA3, PITX3, ERMARD, POM121L2, RFT1, DNMT3B, KLC2, BCDIN3D, MLEC, C10orf95, KCNK4, CCDC9, RBM45, ATP1B2, CLU, HYKK, FMNL3, MAPKAP1, H4C8, CHEK2, MAGI2, ZAP70, PDPK1, AMT, SIPA1, SOX15, CLHC1, POP5, YARS1, CCDC167, LSMEM2, KCNH3, TRMT61A, ERP29, MDK, TRIM54, NT5C2, CLEC18C, ABHD16B, PSD, PRPF40B, FZD7, ANO4, STK33, CPEB3, RAB1B, OGA, CA10, SULT1A2, SCARA3, ADGRD2, SLC2A9, HYAL3, HOMER2, MIEF2, STAG1, FUT2, ARHGAP27, ZSCAN25, GTF2IRD1, ZIC1, ATXN1L, LGR4, ATP5MJ, SLX1A, ITIH3, CHD9, CUL3, PBX3, FLII, TMEM242, SEMA3F, TXNDC9, PCCB, BSN, SETD2, STARD3, LRRN4CL, RNF123, TIPIN, FNDC11, SMIM19, FIMP1, LYG1, CDH8, RAB42, ARID5B, CLYBL, HNRNPA1, FOXP1, SCN2A, BARHL2, C2orf78, OLFML2A, RBM6, OAZ3, POSTN, RAPGEF4, CAD, TAF6L, SEMA3B, CXXC4, C1orf87, CASP7, PLCH2, CARMIL3, HPR, PTPRN2, ADAMTS7, ZNF597, HSD17B12, PTPN14, DLK1, AAGAB, MUSTN1, DHX30, SHKBP1, MMS22L, ST8SIA3, C22orf23, PLXNA4, H2AC15, CDC42BPB, FOXH1, H1-5, TRAF4, FOXP2, RAI1, TTC29, DRC3, PLEKHM1, DNAJC22, HSCB, RAP1A, GSDME, ZNF263, SRD5A2, CNTNAP5, METTL3, SEZ6L2, MAPRE1, CD40, BTN3A2, TNFSF13, PFKM, ZNF75A, DCDC1, NMU, CCDC78, F2, TNRC6A, SPOCK1, ZRANB2, SUFU, RAB29, ZBTB37, NQO1, KIF3B, ZNF641, SNX32, TENT4B, ROBO1, HMGB1, SLC39A8, ASB8, TBC1D2, DCAF11, HSD17B14, APOBR, SPAST, PICK1, TM9SF4, TMEM125, JCAD, GPBP1L1, ZSCAN26, ARID4A, ZBTB16, SENP1, TEF, OTX2, PNMT, CSDC2, UPB1, MAPRE2, OVCA2, SREBF2, IL36RN, INSM1, IST1, ZNF19, LMO3, EVI2B, KPNB1, ZNF652, FLOT2, ZNF655, SPR, ZIC2, RGS12, LRFN4, CCDC121, PANK4, ASPSCR1, CDIPT, CYP3A43, GPR137, PLAGL2, PRSS8, SHBG, SEMA4G, WWP2, ZNF518A, TMEM219, METTL26, CAMKV, CPSF4, TSLIG2, PCDH9, POLDIP2, DEDD2, SETBP1, MEF2C, PACSIN3, PGBD1, PLEKHA4, STRN4, UTP4, IHO1, PCMTD1, PTPRM, H4C12, CPXM2, CBX2, PTPN1, PDZD7, COG8, TMEM69, H2BC15, SDK1, PEX7, SPNS1, ADH1C, GPM6A, MAD1L1, COL2A1, GSTO1, HMGN1, CHCHD5, HARBI1, OR8B4, CUEDC2, HIKESHI, BLTP2, DGKA, TDRKH, ERBB2, GPR139, ESYT1, NXF1, CADPS2, FBXL22, SLC30A3, MST1, ADH7, ANTKMT, FNDC4, TMEM223, NOA1, DNAJC24, CALB1, KCNIP2, BANK1, FAT3, POU6F2, POLR1B, DUSP6, NEK8, DNAJC27, TRPC4, PLCL2, CDC23, MAP3K11, ARHGAP15, TMEM102, TCF23, BLMH, SLC20A2, SYT12, MRPL43, H2AC12, TANK, RPL18, KDM4B, HSPA12A, PA2G4, ERF, WDR12, CPSF6, INTS5, FBXL15, FTCDNL1, NCKAP5L, KLHL20, C5AR1, UCN2, PGC, ZEB2, CHRNB4, DLX6, CLDN25, ADGRB2, RHOA, RBFOX1, CDK10, ZC3H7B, IKZF4, RCC1, GOLGA1, VRK2, THAP1, UBB, H3C7, EVI2A, CD19, CHRNB2, UBL4B, MED18, LIAS, ZNF207, PSMD2, CEP57, CCND3, TLCD3B, KDM6B, UNC79, PHF10, EEF1AKMT2, SOX5, OTX1, TMEM97, DOCK4, FSD2, NDUFAF3, GRID2, GALNT6, CHRNB3, AMHR2, SLC25A20, ZKSCAN4, BABAM2, MTTP, PIGQ, LINGO2, ZSCAN31, CDHR4, ZFP82, SNAPC5, BHLHA15, NFE2L2, CA11, TIE1, CRABP1, TLX3, PRKG1, TMEM71, QRICH1, HES5, NFAT5, NTRK2, LYG2, FYN, NRL, TBL2, NR5A1, CCDC134, PPP1R14B, PPP6C, ZNF512, H2AC11, EFNB3, RORA, C15orf40, RNF13, H1-0, GLIS3, NCAM1, ADCY3, NOVA1, SORCS1, DDB2, FAM180B, SLC4A1AP, CNNM2, RAB11FIP4, EFNA5, CYP17A1, SLC25A28, ANKK1, SLC39A10, VAX1, HMX2, MLLT10, HIRIP3, SERPINE1, SLC22A12, ICA1L, ZNF407, NPAS3, HTR1F, MAP1LC3A, CPEB4, BEND4, KIAA1328, ITIH4, BRWD1, VEGFB, KLC1, AMN, MAP2K2, SLC35B4, C20orf203, TMEM116, VAMP3, SAA1, VDAC2, FGF21, AHCYL1, NICN1, PIP4P2, BCL11B, DYNC1I2, SLC30A6, SLC45A1, EPHX2, AS3MT, CYP2A6, PRKCD, ZNF574, MED27, CDH11, WDPCP, GCM1, CYB5D1, KCNAB3, ASPHD1, CRHR1, NACAD, GABRP, SGF29, SMARCC1, DRD2, ARMC1, RAB5B, H2BC5, CDC42BPA, HMX3, NSMAF, AP5B1, KCTD10, GABRB2, DPP4, NLGN1, BPTF, RECQL4, CELF2, NOL4L, LMO4, REEP2, CACNA1C, CC2D2A, NOB1, CCDC184, HYI, ISL1, ARIH2, NFIA, ZNF276, WDR49, UTP25, PRDX5, RBM5, HOXB9, MAP2K1, ELAVL2, LIN7C, GET1, REV1, PPP1R3C, RAB34, NRBP1, MYT1L, MAN2A1, CCDC33, TMEM54, OR8B2, MPP3, SLC45A3, RORC, CNTNAP2, SHTN1, HAX1, CD68, RABEPK, ZNF280D, TRIB1, PRDM5, MVP, ZFHX3, RPS6KA4, GBX2, TNFAIP1, ADH1A, STRIP1, QKI, BTN3A1, SAXO2, ZNF423, EML6, TEX47, SEZ6, ARTN, POM121C, ZNF768, ADAM10, IREB2, BBC3, PIGL, BAG5, SLTM, ZDHHC22, ARFGAP2, MEGF11, PMFBP1, INPP4B, FBXL20, ABI3, WDR38, ABT1, ZBTB7A, CDK5R1, MBP, IP6K3, CAPN15, ALOX15B, GRIN2A, PRPH, TMTC2, STH, SDCBP, HPS5, CGGBP1, FBLN7, H2BC11, COL16A1, AGBL2, ZNF513, GFRA3, NUMBL, QTRT1, AFG1L, ATG13, HEYL, OLIG1, SFXN2, DHRS13, NBEAL1, PKP4, RHBDL3, SSBP4, ZNF821, CSK, CDK12, METRN, HYAL1, CELF4, IKZF2, RPL35, H3C11, RCE1, ORC5, MOGAT3, HMGN4, LMTK2, BAIAP2L1, ITGAL, VKORC1, TULP2, CCDC71, TBC1D1, SMG1, PDE4B, CHCHD3, VTI1A, DYNLT2, TOM1L2, GRK4, STMN4, ELL, TNNI3K, KLHDC8B, SRR, GALR3, KCNJ3, DLX5, MED8, RFC1, IPO13, FNDC5, SHOX2, LRGUK, SKIDA1, SMIM14, MAPT, BTN1A1, ASB18, AKT3, KCNG2, H2AC16, GANAB, HOXB8, TNFSF12-TNFSF13, RPS26, ZFYVE21, TOX4, TUFM, DSCAML1, PTBP2, LRPPRC, SOST, FBXO9, TOMM6, FAM89B, SLC5A11, HABP2, DIS3L, HPCA, HACE1, KIF9, NAA38, AMIGO3, DPY30, PTPRG, ITIH1, ELOVL3, HECTD4, CTNNA3, POU2F2, LINGO4, CSF1, TSR1, C4orf17, CHD6, ZC3H8, SREBF1, NDUFS3, SPECC1L, NOTUM, WDR6, BEND7, MYH15, EXOC4, ENO4, ELMO1, SLFN14, MLN, PPM1G, ZC3H10, C1QTNF7, CELF1, GNG3, TPD52L2, PSEN2, SIM1, H2AC6, ELAVL4, BTN3A3, PEX12, TUBA1C, IQCJ-SCHIP1, RERE, DUSP11, C1orf53, NR6A1, TCAP, PRICKLE2, PPRC1, RPL6, FAM131A, TBC1D4, ACO2, ZNF460, BLID, OVOL1, TMTC4, SFXN3, SULT1A4, HIVEP2, SPEM2, SLC68A1, PCNX3, POFUT1, ALDOA, SH2B1, UBAP2L, TMEM88, ZNF646, CILK1, FITM1, USP4, GSK3A, CCDC88B, DESI1, CLCN2, LTBP3, ZNF165, MRPL33, NR2F2, HTT, FKBP8, C1orf210, FAM24A, ATP5MK, EMX1, CACYBP, PGAP3, SEMA6D, ELOVL7, IFT20, GUCA1C, TMEM179B, TLR4, BCAT2, CENPV, UBXN1, CHRD, OR8B3, C17orf75, ATR, RHBDL1, VGF, SPPL3, MVK, ATP5MF, DPH1, CHRNA2, HCN1, SBK1, FGF17, KCNC2, MORF4L1, ZW10, MED23, HNRNPUL2, MYO15A, TRPC6, AMBRA1, MARVELD3, FASTKD4, SRPK2, CDC25C, CFAP58, BTN2A1, CHRNA6, STUB1, SERGEF, DARS2, ZSCAN16, MORC1, ZNF362, PNMA2, PDPR, OR2B6, KDM4A, NTN5, TRIOBP, SLC38A8, TOP2B, RAD54L, EXD2, MED1, PHLPP2, BTN2A2, UBE2Q1, HTR3B, H2BC9, FGFBP3, TRAIP, RARB, STIMATE-MUSTN1, NT5C1A, KANSL1, BDNF, EPHA3, SPTBN4, L3MBTL2, PMEL, GMPPB, KLF7, CAPZA2, ARPC1A, ASTN1, FLRT1, COG5, RBMS1, ZSCAN23, IQCH, RNF135, ADH1B, FTO, TAF12, HOXB4, INA, NKAIN2, H2AC17, GRM8, CENPL, ESRRA, INKA1, CYP2B6, MAP1LC3B, CPNE6, NREP, WBP1L, BUB3, SLC75A1, SLIT2, CDH13, SLC14A2, PHB1, ZKSCAN5, ZSCAN9, CSPG5, GABRA4, ADORA2A, DHX38, TUSC2, AGAP1, ATP5MF-PTCD1, IGSF21, SMAD3, POLR2F, RASGRF1, EGR1, NAA25, TOX, ACTR10, SLC38A3, NECAB1, PTK2B, WDR27, H3C10, TXNL4B, SPATA2L, KCTD13, PLOD3, EED, DPYD, TRIM35, FHIP1A, GDF15, EIF3C, RAB40C, PSME1, RUNX1T1, NUPR1, RPS6KA5, HCK, DUSP3, NEUROD2, IL27, ERCC8, TAC1, SPIRE2, STK17B, IP6K1, SORL1, HGFAC, DEFB135, SPATA33, MEI1, FBXO31, H2BC12, PIK3R3, CNPY3, ZSCAN12, KLHL29, NARF, DDO, SZT2, FAM76B, SLC60A2, H2AC14, PDCD11, MYL2, NIP7, PPP4C, TTL, SLC22A11, NDFIP2, NPM2, PSMA4, ACADS, CIAO3, IFT172, LCA5L, TRAPPC1, HP, SH3BP2, IRF2BPL, FHIT, PMM1, WFIKKN1, GRB7, CPS1, NPRL2, EIF5B, AKAP5, WDR90, SPATA31H1, PPP1R15A, OR13C3, PRICKLE4, IMMP2L, ERICH3, ISYNA1, ARL3, SLF2, PCK2, PTGER3, SMIM21, CCDC24, H2BC13, TMPRSS5, AQP8, SEC31A, NTM, ITPKC, HYAL2, PLD1, ENTPD7, DYNLRB1, ZNF322, ATRAID, CPO, LDB1, NFATC2IP, C16orf90, ROBO2, ALPK1, CACNA2D2, CDH22, MPL, SNTB2, DNAAF11, TMEM33, PIANP, CYBC1, DCP1A, PFN2, KBTBD4, SLC2A4RG, UBXN2A, MTX3, BRDT, PHF12, BCL11A, EXOG, GMEB2, MAML3, SERTAD4, TNFRSF6B, LDB2, TMEM160, CTSH, PPP1R3B, GPT, BYSL, RPL27A, SRMS, IZUMO1, MCRIP2, CYB5B, ZNF408, NMI, INKA2, PPP1R1B, CYP2A7, TERF2, FRS3, KCND2, KDM3B, ACP1, CYB561D2, ZNF526, FOXO3, RABEP2, RASIP1, LAT, SLC41A1, CPNE4, MAPK3, CFAP141, A3GALT2, SCN5A, THBS4, MPV17, CACNA1D, NSF, PAGR1, ARHGAP39, ZIC4, FUT1, DUSP29, TENM2, SLC24A2, ANKRD36B, YIF1A, OLFM1, ADGRA1, CREB3L1, RSRC1, CCDC12, XRN1, CAMK1D, UBE3B, CHDH, OR2AE1, CDH12, SP1, PCGF6, SPRY2, CELSR3, AGBL1, CNTROB, CLN3, CCDC81, UBE2E1, TMBIM6, ZMYM6, UBE2E3, OMG, SLC10A7, GSTA4, NPEPPS, GAS2L2, MON1A, AMMECR1L, HOOK1, PPP1R13B, PIAS4, CHRNA4, XRCC3, TRIM4, TMEM212, FAM186B, PDE1C, LURAP1, SNRPA, WDR1, OR2B2, C1QL4, RPTOR, NRXN1, ZCCHC14, NKAPL, SPI1, ZGPAT, EIF2B4, HOXB5, MAPK6, SAT2, CNIH2, FAM222B, SNX3, TMEM17, DAG1, MPPED2, ADGRB3, GNAI2, LARGE2, OPCML, ELOVL1, PKD1L3, COX15, MAP2K5, FAM117B, GALNTL6, PEX39, ZKSCAN2, OTUD6B, ESRRG, SCAI, NUDT22, MSRA, MST1R, BTAF1, YIPF4, TRAF3IP2, USP49, SAMD8, SATB1, CDCA7, CENPW, SUPT7L, ATPAF2, ACSS3, STAM2, ATXN7L3B, ZIC5, HOXB7, CNTN4, UQCC3, POFUT2, ZFP14, EPHA7, HBP1, LIME1, CACNB4, PHF20L1, SLC26A7, LTAP1, SNAP91, NRAP, KAT8, MSI2, NBEAL2, AFF3, SLC16A8, LARS1, DECR1, PKHD1, OR10A3, MIEN1, H4C9, SCAF11, GSTO2, GCAT, UCN, TRNAU1AP, RPL7L1, DIAPH3, HMGA2, BIRC6, MACROD1, MAP3K20, DNAJC5G, CDK2, MTCH2, TNFAIP6, ADAMTSL2, PRKAR2B, TMEM115, PLCB3, KLHL27, SPG7, SULT1A1, TRMT10A, DNAH2, INSYN1, WDR19, PRIMA1, PSME4, RNF8, LRRC4C, CHTF8, CPNE8, RGPD8, NLRP10, GPX1, FGF18, THAP9, ERAL1, NFKB2, POLR2D, REST, OR8B8, FERMT3, PRKAR2A, ZNF668, ADD1, GRIK5, BLNK, CHADL, LHX9, MTMR2, YPEL3, CREBBP, TIGD7, MLF1, IMPDH2, PC, CATSPERZ, DBP, SLC5A6, GNAT1, AGO2, SPDYE5, CMTR1, TRIM66, EIF4G1, STK32C, VSX1, ZNF654, TCTA, UBA7, GRID1, KIFC2, GRXCR2, SLC25A12, TROAP, SLC30A9, HSPA5, FANCA, C2orf69, ZBTB20, DNAH7, TRPT1, ACTR1B, ACVR2B, FKBP2, LAMA2, PRSS53, ASCC3, POMGNT1, GTF3C2, TMEM18, TFAP2B, DENND1B, SIX3, PDE11A, P4HTM, VPS9D1, MCRS1, RETNLB, PSMG1, TAT, BUD31, MFSD2B, LINGO1, NFIB, POLR2G, MVB12B, SMIM15, APEH, THSD7B, TG, STIP1, ITPRIP, BAIAP2L2, ERBB3, ZBTB3, CYP1A2, DAB1, RNF10, TSPAN1, DEPDC1B, TMEM200C, RPL13, LZTS2, TCF20, STAC2, AP1G1, ZFPM2, MSL2, MIA, GDPD3, TAF5, TMED6, HS6ST3, RP1L1, ILF3, USP28, SMCO4, ZC3H4, NOL4, HDGFL3, GPN1, STMN3, DHODH, NLRC4, NUP160, TP53, BAD, CYP1A1, RASL10B, SOX7, HOXB6, NFE2, SH3BGR, H4C11, SUPT6H, MCTP1, SPPL2C, DPEP1, COL20A1, TOMM20L, TMEM35B, SPHKAP, SIPA1L2, H2BC14, KIAA0586, GPR75, NPM1, CSTPP1, ZNF789, COP1, FOCAD, H4C7, H1-7, C3orf62, IP6K2, SLC4A10, ZMYND10, PROCA1, CFAP97D1, OR10A6, MINDY2, ZNF394, RBX1, MAST2, GKAP1, AP1S1, INAFM1, ELP6, PINX1, H3C12, KCNQ2, MPDU1, ELFN1, DMTN, XRCC6, CKB, CHST4, NBN, ZBED8L
Column: NIHMS1511852-supplement-2.xlsx-S_Table_34_MTAG_PASCAL_Gene-Unnamed_6
Caption: analysis overview is provided in Supplementary Figure 1; all independent associated variants are in **Supplementary Tables 1–5**

Paper: PMC6358542 (part 1 of 2)
